Paper: PMC8081635
Gene lists read by software from the paper's tables and supplementary files (Rummagene). Names were converted to human gene symbols, whatever the organism studied; row order is not kept.

Column: JAMC2021-5546446.nxml--Sample_no; JAMC2021-5546446.nxml--No
Caption: As given in **Table 5**  The contents of the 13 components in 31 batches of A. capillaris (mg/g)S1S2S3S4S5S6S7S8S9S10S11S12S13S14S15S16S17S18S19S20S21S22S23S24S25S26S27S28S29S30S31Average
Genes (19): RPS18, RPS24, RPS20, RPS27, RPS17, RPS19, RPS16, RPS28, RPS15, RPS5, RPS29, RPS26, RPS21, PSMD1, RPS23, RPS13, HTR1E, RPS25, FAU
